Gene lists read by software from the paper's tables and supplementary files (Rummagene). Names were converted to human gene symbols, whatever the organism studied; row order is not kept.

Genes (5): BAG6, C6orf47, CLIC1, GPANK1, PRB3
Column: 10995_2023_Article_3631.nxml--Participant_pregnant_women
Caption: participation. All included women received a €25 gift card for participating and the HCP’s €**1**  Participant characteristics(0 = worst possible, 10 = good)G1G2G3G4G5G6

Paper: PMC10232634
